Paper: PMC4682052
Gene lists read by software from the paper's tables and supplementary files (Rummagene). Names were converted to human gene symbols, whatever the organism studied; row order is not kept.

Column: v1.xml-Table_1-Sirtuin
Genes (7): SIRT1, SIRT2, SIRT3, SIRT4, SIRT5, SIRT6, SIRT7
